Paper: PMC8151429
Gene lists read by software from the paper's tables and supplementary files (Rummagene). Names were converted to human gene symbols, whatever the organism studied; row order is not kept.

Column: viruses-13-00876.nxml--Protein
Caption: inside its target hematopoietic cells. NSs also interacts with several other proteins (summarized in **Table 1**)  List of host proteins to which NSs interactsTBK1LC3-IITRIM25IRF3IRF7STAT2IKKεCDK1ABIN2p62Lamp2b
Genes (7): CDK1, IRF3, IRF7, STAT2, TBK1, TNIP2, TRIM25
